Paper: PMC13631257
Gene lists read by software from the paper's tables and supplementary files (Rummagene). Names were converted to human gene symbols, whatever the organism studied; row order is not kept.

Column: v1.xml-Table_1-Target
Genes (19): ACADVL, ACTB, ALDOA, COX5B, CPT1A, ECHS1, ENO1, FBP1, FOSL1, GAPDH, GLS, GLUD1, HK1, HK2, LDHA, NDRG1, PKM, SLC2A3, SLC2A4
